Paper: PMC8542887
Gene lists read by software from the paper's tables and supplementary files (Rummagene). Names were converted to human gene symbols, whatever the organism studied; row order is not kept.

Column: Table_2.xlsx-Supp_Table_2-Analyte
Caption: that secreted various cytokines in response to anti-CD3/CD28 stimulation ( Supplementary Figure 2G , **Supplementary Table 8**)  Correlation and Simple linear regression values of the frequency of CD4+ and CD8+ T cells secreting various cytokines in response to anti-CD3/CD28 stimulation in young and aged patients  Click here for additional data file
Genes (9): TNF EGF CCL2 IL10 IL4 VEGFA CXCL10 IL15 CCL5
